Paper: PMC10613889
Source: Rummagene, which extracts columns of genes from supplementary tables. Genes are given as human symbols even where the study used another organism, and not in the table's order.

Column: Table_6.xlsx-Sheet1-Unnamed_2
Caption: patterns (with higher expressed proteins in SNPT compared to SPPT) ( Figure S2 ; **Table S6**)  Click here for additional data file
Genes (16): CA2, APMAP, SGSM3, IDH3A, SERPINA1, S100A4, BLVRB, CA1, NME1, HMCN2, LRG1, KNG1, DDT, LTF, CHGA, CHIT1

Column: Table_3.xlsx-Sheet1-Unnamed_2
Caption: For the top 20 up-regulated DEPs ( Figure 2A ; **Table S3**)  Click here for additional data file
Genes (47): ATP8B3, MIF, LBP, LILRA2, IDH3A, LRG1, ITIH1, ASGR2, APMAP, ORM2, SPP1, IGFBP2, AK1, FTL, KRT17, BLVRB, GSN, S100A6, ORM1, CHGA, PF4, MBL2, CA1, APOA1, PI16, CNDP1, CRP, GOLM1, LTF, NME1, SDF4, ZBTB18, CLEC3B, SERPINA3, APOA4, SERPINA1, SOD2, CHIT1, TPI1, SIRPB1, CHI3L1, FGL1, S100A4, CALM2, SGSM3, C3, SERPINA11

Column: Table_9.xlsx-Sheet0-Unnamed_1
Caption: we analyzed all enriched acquired immune-related functions and corresponding DEPs ( Figure 5 ; **Table S9**)  Click here for additional data file
Genes (28): APOE, LECT2, MPO, SERPINF2, ATRN, ECM1, PON1, SOD2, F7, NRP2, CDH13, CHGA, LILRA2, HPX, SERPINF1, CHI3L1, IGF2, IGFBP2, ARHGDIB, ENG, IGFBP3, KLKB1, FN1, ICAM1, CTSD, SPP1, TIMP1, KIT

Column: Table_5.xlsx-Sheet1-Unnamed_2
Caption: based on the protein expression trends among the three groups ( Figure 3A ; **Table S5, S6**)  Click here for additional data file
Genes (14): AK1, FTL, PF4, SOD2, ORM1, CRP, ATP8B3, FGL1, APOA1, KRT17, CALM2, GSN, ORM2, CLEC3B
